Gene lists read by software from the paper's tables and supplementary files (Rummagene). Names were converted to human gene symbols, whatever the organism studied; row order is not kept.

Genes (70): MAOA, ABCG2, TNKS, ABCB1, ALDH2, IGF1R, KDM4E, PDE4D, APP, CDK2, AHR, ACHE, PIM1, CFTR, SLC22A12, AMY1A, MAOB, ALOX5, ALOX12, FNTB, ESR2, NOS2, HSD17B2, CHRNA7, GLO1, PTGS2, XDH, CYP19A1, MGAM, ESR1, TOP1, PTPN1, CCNB2, SNCA, CTSL, AKR1B1, CCNB3, TLR9, F3, ABCC1, ALOX15, AKR1C3, TUBB1, TERT, EGFR, CDK1, STS, DHODH, ESRRB, TYR, IGFBP3, CYP1B1, BACE1, CD38, GRK6, CBR1, ARG1, HSD17B1, CDK6, FLT3, CSNK2A1, MMP12, PTPRS, PDPK1, KCNA3, TNKS2, NOX4, KCNMA1, CCNB1, FNTA
Column: Table3.xlsx-Drug_target_proteins_mix2-2E_-1-_2_4-dihydroxyphenyl_-3-_4-hydroxyphenyl_-2-propen-1-one

Genes (100): TGFBR1, TSPO, MAP3K7, DRD3, CXCR3, EPHB4, PDE4D, CCNA2, AKT1, CRHR1, F10, IDO1, IMPDH2, OXTR, SYK, AGTR1, NMBR, AURKB, TTK, PORCN, CFTR, AVPR2, NQO2, KDR, BACE1, MDM2, MAPK10, PPARG, ADRA1A, PYGL, PDGFRA, ADORA2B, MAPK8, ADRA1B, GPR119, GPR55, DRD4, BRD4, GABRA5, IGF1R, SLC8A1, CAPN1, ALK, ADORA2A, NPY5R, P2RX7, ACACA, TTR, DRD2, NTRK1, BRD3, ACACB, CDK2, MAPK1, ELANE, HCRTR2, KCNA3, MAPK14, CETP, HTR1A, PTGS2, MCHR1, PDE10A, P2RY1, S1PR3, HDAC6, AVPR1A, ADORA3, PTAFR, PDGFRB, KCNA5, GCGR, CSNK1D, TDO2, MAPK3, STS, PRCP, MET, PARP1, PDE5A, ADRA1D, CSF1R, MTNR1A, ADAM17, STAT3, C5AR1, ADORA1, ADAMTS5, ALOX5, NPY1R, CTSL, MTNR1B, GSK3B, P2RX3, FLT3, BRD2, HCRTR1, PGR, AURKA, SCN9A
Column: Table3.xlsx-Drug_target_proteins_mix2-7E_-3-Isobutyl-4_5_8_12_12-pentamethyl-3_3a_4_6a_9_10_10a_13a_14_15-decahydro-1H-_1_3_dioxolo_7_8_cycloundeca_1_2-d_isoindole-1_16_2H_-dione

Genes (102): APH1A, STS, NPY5R, MAOA, GRM5, HCK, MAPK8, HTR3A, SELE, HSD11B1, ASAH1, MAPK14, DYRK1A, KDM1A, SLC29A1, ADAMTS5, ACHE, FLT1, FGFR2, FAP, PSEN1, FLT4, JAK3, PLK4, PDE4C, JAK1, CYP19A1, PIM2, FAAH, PABPC1, CASP3, NQO2, ERBB2, TUBB1, CDK5, HSD17B2, CCNB3, PLA2G2A, NCSTN, ECE2, SHBG, PSENEN, CTSS, SLC6A2, CCNB1, TRPC3, CCNE2, THRB, PRKCA, AKR1B1, FLT3, PRKCZ, MTNR1A, EGLN1, KDR, CDK5R1, MMP9, HSD17B3, PIM1, LIPG, AR, CHRM2, P2RX3, PDE4B, DUSP3, ILK, PSEN2, GCK, CCNB2, ICAM1, TRPV1, MMP1, TRPC6, MMP2, CSF1R, PDE4D, CSK, PDGFRB, PDE2A, EGFR, SRC, PDE4A, MET, FYN, PPOX, MKNK1, CTSD, APH1B, CCNE1, LRRK2, TGFBR1, IKBKB, MIF, DAPK3, PGR, MTNR1B, CDK4, PDGFRA, PRMT3, BACE1, CDK2, CDK1
Column: Table3.xlsx-Drug_target_proteins_mix2-1-allyl-2-hydroxy-7_8_9_10-tetrahydroazepino_2_1-b_quinazolin-12_6H_-one

Genes (23): ADK, CASP6, BCL2L1, HSD11B1, ECE1, STAT3, AKR1B1, PPP2R5A, MMP9, FOLH1, CASP8, RORC, TOP1, PPP1CC, IL2, ATP1A1, CASP3, AR, KDR, HSD11B2, SELL, CASP7, CASP1
Column: Table3.xlsx-Drug_target_proteins_mix2-1-Cyclohexene-1-carboxylic_acid_6-_3-_beta-D-glucopyranosyloxy_butyl_-5_5-dimethyl-3-oxo-

Genes (49): CXCR1, HCAR2, PDE4D, SELE, VAV1, TTL, GLI1, SLC5A2, PRKCG, SLC5A1, PRKCD, HRAS, PTGS2, PIM1, SLC29A1, FUCA1, IARS1, ADK, ATP2A1, KDM4C, KCNA3, SELP, PRKCH, PGGT1B, PTPN1, ADORA2A, ADORA1, PCSK7, CDA, TYR, ADA, PRKCQ, IGFBP5, F2RL1, FNTB, IGFBP3, JUN, FNTA, SELL, AHCY, AR, TERT, EPHX2, PRKCE, TRPV4, NR3C2, ADORA3, PRKCA, GSTM1
Column: Table3.xlsx-Drug_target_proteins_mix2-2-_4_5-dihydroxy-7_7a-dimethyl-2-oxo-5_6_7_7b-tetrahydro-4H-naphtho_1_2-b_oxiren-1a-yl_prop-2-enyl_2_3_4-trihydroxybutanoate

Genes (13): FTO, ELANE, CSNK2A1, PTP4A3, LDHA, ESR1, LIMK1, ESR2, PPARG, PIM1, LDHB, CYP19A1, LCK
Column: Table3.xlsx-Drug_target_proteins_mix2-6-chloro-4_5_7-trihydroxy-9_10-dioxoanthracene-2-carboxylic_acid

Genes (46): CTSK, EGFR, CCNB2, CTSV, ACHE, CTSS, PDE5A, CA12, CCNE2, ELANE, BRD2, BRD3, ACE, CTSC, MGLL, BRD4, CTSH, CDK1, KCNH2, CCNB1, CDK2, ADORA3, GDA, CA2, CCNB3, CCNE1, MIF, CHIA, TNKS2, RGS4, MAOA, CTSB, CTSF, GRM4, ADORA2B, ADORA2A, PDE4A, CASP7, BRDT, ADORA1, CTSL, CASP3, HMOX1, TBXAS1, CA7, CA1
Column: Table3.xlsx-Drug_target_proteins_mix2-Caffeine-d3

Genes (7): CA12, PTPN1, CA7, ALDH2, IL2, CA13, PDE4D
Column: Table3.xlsx-Drug_target_proteins_mix2-Corylin

Genes (103): PTPN2, NR3C1, MMP14, TNF, CASP2, MME, PPARG, IDO1, AKR1B10, MMP3, PPARD, SRD5A2, FKBP1A, PTGDR, EGFR, CCR1, AURKB, ITGB3, PIK3CA, ESR1, BACE1, ADORA3, CCKBR, HDAC3, AURKA, CASP3, HSD11B1, MMP1, S1PR2, HDAC11, ITGAV, PTGFR, CTSA, SRC, HMGCR, NPC1L1, MAPK10, PTPN1, PRKCH, PPARA, ECE1, CASP1, CASP8, FKBP4, CYSLTR1, SLC6A4, PTGES, MAPK14, NR3C2, CTNNB1, SERPINA6, ADAMTS5, HDAC10, ITGAL, HDAC6, HSD11B2, ELANE, NR1H3, PTPN11, NOS2, AGTR1, AR, POLB, PTGER4, PTGER2, TYMS, RORA, CYP17A1, FOLH1, PTGER3, FNTA, ITGA4, AMPD3, ITGB7, ESR2, CYP19A1, FKBP5, FNTB, SLC22A6, TUBB1, PTGDR2, CDC25A, PLA2G4A, ITGB1, G6PD, PTGIR, CALCRL, PTGIS, FDFT1, PGR, BCHE, LNPEP, SHBG, MTOR, CASP7, SLC6A3, ALOX5, PTGER1, HDAC2, EDNRB, MAPK3, HDAC1, MMP2
Column: Table3.xlsx-Drug_target_proteins_mix2-Ganoderic_Acid_A

Genes (53): SRD5A2, SIGMAR1, PTGER4, CNR1, CHRM2, SI, DRD1, HSD17B3, GBA2, DRD4, AKT1, AR, MAN2B1, CHRM1, GLB1, ITGA2B, BCHE, PLA2G2C, PTGER2, KISS1R, MC4R, MME, GAA, HSD11B1, SLC1A2, PTGER3, MC3R, UGCG, CHRNB2, PRKCA, ALK, PLA2G10, PRKG1, MC5R, MAP3K14, MGAM, CCR3, AKT3, INSR, MAOA, SLC18A3, PLA2G1B, CCR1, DNPEP, MDM2, HTR2A, PRKCQ, EBP, LSS, REN, CHRNA4, ITGB3, AKT2
Column: Table3.xlsx-Drug_target_proteins_mix2-Imperialine

Genes (95): CHRM1, ADRA1A, ROCK2, HTR3A, MDM2, AKT3, PDE4B, LTA4H, TACR1, CHRNA4, GLA, CHRM2, SIGMAR1, SLC18A3, DRD3, HSD11B1, ADORA2A, BACE1, SSTR2, ERBB4, CRHR1, ADRB3, AKT2, FUCA2, GBA1, PDE1C, ADRB2, GANAB, PRKDC, MAP3K7, DRD2, SLC6A3, VDR, ACHE, P2RX3, HRH3, FUCA1, MTOR, EBP, IRAK4, F10, REN, CHRM5, OPRM1, GANC, PRKG1, EGFR, GAA, PIK3CG, SLC6A2, HTR1A, PLK4, CYP2D6, ERBB2, GBA2, MMP8, CHRM3, LSS, PABPC1, HTR2A, MAPK1, MCHR1, PLA2G1B, GLB1, CHRNA6, ADRA1B, CHRM4, PRKCB, SRD5A2, HSD17B3, HTR4, OPRL1, SYK, BACE2, CHRNB2, NPY1R, MAP3K14, CHRNA3, MST1R, KDR, IRAK1, SCN9A, OPRK1, CTSD, TTK, BCHE, RET, PIK3CA, PDE8B, ADRA1D, CHRNB3, MELK, PDE9A, AKT1, KCNH2
Column: Table3.xlsx-Drug_target_proteins_mix2-korseveriline

Genes (17): MCHR1, GABRA1, BRD4, TLR8, TRPV1, EEF2K, TNKS2, KCNJ6, PDE5A, IDO1, KCNJ5, EPHX2, PTGS1, GABRA5, KCNJ3, CRHR1, PTGS2
Column: Table3.xlsx-Drug_target_proteins_mix2-MMV676588

Genes (24): VDR, HRH3, CTSC, JAK1, SHH, MAP3K14, ESRRG, CCR3, AKT1, PIM3, CCR1, DGAT1, PRKG1, PIM2, XIAP, AKT2, EBP, AKT3, PIM1, JAK3, TNK2, FDFT1, CSF1R, SMO
Column: Table3.xlsx-Drug_target_proteins_mix2-Peimisine

Genes (69): FGFR1, CTRB1, CCNB1, USP13, ALDH2, RAF1, CTSG, CDK1, MC4R, KDM5B, CDC25A, CES2, FNTB, EGFR, GABRB3, MAOB, NAMPT, LRRK2, PIK3CD, GABRG2, CTSK, ADRA1D, HRH3, HMOX1, P2RX7, GRM4, PTGS1, USP10, MAPK14, CCNB3, CHRM1, TYK2, GRM2, KDM5A, CES1, GRM5, PDE10A, GSK3B, GABRA1, CTSL, HSD17B3, PIK3R1, PDE5A, MGLL, CTSB, CHRM2, FNTA, GABRA3, TAAR1, F2, MAOA, CDC7, JAK2, HTT, MET, PARP1, GABRA5, HTR2C, ELANE, PRSS1, MAPK9, PDE9A, PGGT1B, TNKS2, CCNB2, QPCT, CDC25B, ALDH1A1, GABRA2
Column: Table3.xlsx-Drug_target_proteins_mix2-PILOCARPINE_NITRATE

Genes (107): CDKL5, IRAK4, PRPF4, PIK3CG, CILK1, RPS6KA2, KIF11, IMPDH2, CA2, TK1, DYRK1A, STK39, PDE4B, MAK, PIK3C2G, CASP1, RPS6KB1, APH1A, TYK2, ROCK1, PDE7A, MTNR1A, ADORA2A, ERN1, PSEN2, CDK5R1, DYRK2, MTNR1B, JAK1, CA1, BACE1, MMP13, CA9, EGFR, GSK3A, APH1B, KARS1, PAK4, SYK, TRPM8, MAPKAPK2, CA7, MAP3K14, MERTK, MKNK2, PRMT3, CDK2, CYP3A4, PDE2A, BRD3, MAP3K6, ABCC9, ZAP70, MTOR, CYP2C9, PYGL, MAP3K13, CCNA1, EDNRB, EDNRA, P2RX7, PDE10A, PSEN1, NR3C2, PIK3CB, SCN9A, KCNH2, CDC7, CYP2C19, ROCK2, PIK3CA, KCNK3, PIK3R1, HIPK4, BRD4, NR3C1, LRRK2, PIK3CD, TKT, P2RX3, GSK3B, CHEK1, CLK1, NCSTN, CCNA2, CDKL3, CDK1, ADAM17, OXSR1, DRD1, CDK5, JAK3, JAK2, MMP1, GPR139, PSENEN, CASP8, GRK7, STK38, GRM5, NTRK1, CFD, ITK, CLK3, CXCR2, FAP, TAOK2
Column: Table3.xlsx-Drug_target_proteins_mix2--_-Podophyllotoxin

Genes (37): GABRA3, NQO2, CCNB3, CCNE2, CDK2, GRM2, ADORA2A, ECE1, GRM5, GABRG2, GABRA1, GSK3B, GABRA2, GABRB3, LIPE, TSPO, SLC6A3, FNTA, PGGT1B, PDE7A, CCNE1, BACE2, CCNB1, CCNB2, CDK1, CXCR2, HCRTR1, MAPK8, CRHR1, RGS4, FNTB, HCRTR2, APP, GABRA5, ADORA2B, CHRM3, PREP
Column: Table3.xlsx-Drug_target_proteins_mix2-2-methoxy-5-methyl-3-_2-methylbut-3-en-2-yl_chromen-4-one

Genes (19): NMUR2, ADRA2A, XDH, RPS6KA3, NQO2, CA12, ADRA2C, AKR1B1, CA7, PTGS2, TNF, CD38, PDE5A, ADORA1, ACHE, IL2, CA2, CA4, NOX4
Column: Table3.xlsx-Drug_target_proteins_mix2-Delphinidin-3-glucoside

Genes (43): CTRC, GSK3B, MAPKAPK2, ALPL, JAK2, CDK9, TYK2, MAPK1, MAPK9, HSP90AA1, PGK1, ROCK1, SOAT2, TNF, CA9, CDK4, FLT3, MAPK10, MGLL, PIK3CA, AURKB, CCNT1, SOAT1, PLAU, CTRB1, RPS6KA1, CHEK1, JAK3, ADAM9, MMP9, MMP10, F2, ALK, RET, LNPEP, MPO, CDK7, PDE5A, MMP8, AKR1B1, CSNK1G1, JAK1, MAPK8
Column: Table3.xlsx-Drug_target_proteins_mix2-Griseofulvic_Acid

Genes (104): PTGES, ALOX5, EPHB2, MC3R, CPT1A, EPHB1, MC1R, BRD4, SSTR5, SSTR1, DUSP26, MAPK8, GCK, ICAM1, LTB4R, EDNRB, MC5R, EPHB3, HCAR2, PIK3CD, HSD11B1, MMP2, KDM4C, LDHA, ITGB2, GABRA2, CD38, CCKBR, CTSA, CPT2, EPHA8, CREBBP, PTPN1, SSTR4, MMP3, CTSL, ECE1, EPHA5, PTPN2, TACR3, CTSB, ACHE, KDM4D, CAPN1, MDM2, BCL2, ACE, PIK3CG, EPHA3, GABRG2, FFAR1, ITGAL, GABRA3, TACR1, GABRB3, DHODH, EPHA2, PDE4A, MMP8, CPT1B, LDHB, BRAF, PIK3CA, FABP4, EPHX2, NTSR1, BCHE, CNR2, PYGM, AKR1A1, PPARG, MKNK2, EDNRA, CXCR2, PDE7A, MTNR1A, SCN10A, GABRA1, ESR2, MMP7, EPHA7, MMP9, CTSC, MME, MC4R, EPHA4, TNNI3K, CBX7, PIK3CB, EPHB4, LTA4H, EPHB6, SIGMAR1, KDM6B, PPIA, CCKAR, EPHA1, MMP1, PTPRF, STS, EPHA6, CASP1, FAAH, PDE4D
Column: Table3.xlsx-Drug_target_proteins_mix2-Indole-3-acetyl-L-isoleucine_PlaSMA_ID-525

Genes (99): CA9, AKR1B1, WEE1, PLA2G1B, PIK3CA, BCHE, HNF4A, APP, SRC, ERN1, ESRRB, CA13, GRM5, TAS2R31, YWHAG, ALOX12, PLA2G10, SNCA, CBR1, LCK, VEGFA, RXRA, CDK5, DYRK1A, ABCG2, PIK3CB, KDR, SLC5A2, SIRT2, INSR, CA7, MMP9, PTGER2, MMP3, CYP2C9, PPARG, CA5A, EDNRA, PLA2G2A, CA2, PTGS1, HSD17B14, BACE1, BCL2L1, FGFR1, CA6, GSK3B, MMP13, CES1, CLK1, CDK2, CA4, ESR1, IGF1R, CES2, CA5B, ADORA3, KIT, POLB, PTGER1, SYK, ABCC1, CCNE1, HSD17B1, AURKA, IGFBP3, NOX4, PGF, AKR1C3, CHRNA7, SERPINE1, CTSB, CYP3A4, KLK2, CA12, ESRRA, MMP2, MAOB, CA3, CDK5R1, ESR2, CDK3, SHBG, NQO2, CYP1B1, ADORA1, VCP, CA1, DYRK1B, PLA2G5, PTGER3, HSD17B2, F3, CYP19A1, MMP12, CDK4, BCL2, KLK1, MET
Column: Table3.xlsx-Drug_target_proteins_mix2-naringenin

Genes (102): LCK, JAK2, CDK1, CDK9, MET, EPHB4, PDE10A, PLK1, MTNR1B, NR3C1, KIF11, CHEK1, BRD3, FAAH, JAK3, AURKB, NOS3, CHRM1, FLT4, EGFR, AURKA, PGR, EPHX1, MAPK10, PLK2, MAOA, MCL1, IGF1R, MUSK, CREBBP, PTK2B, ACHE, FGFR3, GABRA5, GRM5, INSR, PTGER3, PIK3CA, MTNR1A, MAPK9, CTSB, CYP19A1, CDK5R1, SRC, KCNK9, CTSS, MAPK14, TYK2, CDK2, FLT3, BCHE, NOS1, GSTO1, NQO2, MAPK8, STAT5B, CCNE1, ADORA2A, SCN5A, HCRTR2, BRD4, PAK4, CXCR2, PIK3CG, NTRK1, GLP1R, PAK1, FGFR1, SCN9A, DHODH, MMP9, CCKBR, HTR2B, KCNK3, CTSV, BRS3, ADORA3, ERBB2, PIP4K2C, GCKR, MTOR, IMPDH2, BRD2, HCRTR1, NOS2, CTSK, MAPKAPK2, FNTA, MAOB, CDK5, ADRA1A, GSK3B, ADORA1, FNTB, PDE5A, CCNE2, BACE1, SLCO1B1, PIK3CD, ADORA2B, MMP1, KDR
Column: Table3.xlsx-Drug_target_proteins_mix2-Torasemide

Genes (858): PREP, JAK3, FKBP5, ITK, HDAC1, CASP1, TNK2, SELE, ASNS, RAC1, PDE7A, CDK3, TNNC1, EPHA8, PIM2, PIK3CA, AMD1, CHRNB2, MC4R, CDK7, CYP2C9, LCK, SI, GRK7, PDE3B, ALK, KCNN2, S1PR2, RPS6KA2, CYP17A1, FLT3, CPT2, TGM2, AVPR1A, RNASEL, LGALS1, IDO1, USP13, MAN1B1, DGAT1, MPO, ESR2, KCNA5, PRKCB, DUT, FOLH1, CYP19A1, F2, PRKCQ, HSP90AA1, PGR, EZH1, FKBP4, LTB4R, FLT4, ECE2, RNASE2, GABRA3, CHAT, TRPV1, CSF1R, P2RX7, BRDT, AKR1C3, PRMT3, MKNK2, IKBKE, MST1R, GRIN2B, MMP8, UGCG, CSNK2A2, CALCRL, ADORA1, PDE10A, MC5R, PTK2, FFAR1, PTAFR, TPO, GCLC, PLK4, PIP4K2C, MMP2, CHRNA7, PYGB, CSNK1D, PGC, PRKACA, DAPK3, STS, MAPK1, AKT2, PORCN, CCND1, CA14, RIPK2, CHRM1, CXCR1, SETDB1, EPHA6, CCNA2, PDE4B, CDK2, POLA1, ADRA1B, SMYD2, F3, TNNI3, MT-ND4, EIF4E, STK38, CBR1, PRMT8, KAT2B, LGALS4, KDM6B, PLA2G7, CYP2C19, NR3C1, FTO, KDM1A, PKM, TKT, STAT5B, PDK1, ADRB1, SMO, HRH4, SHH, DPP7, F11, P2RX1, PRKAA1, ECE1, SLC22A1, HMGCR, NQO2, HSD11B2, ALDH1A1, ACP3, CBX7, LGALS9, DPP8, RELA, INMT, ADORA2A, DRD3, PRKCZ, MGLL, PRKCH, PDE4A, PRSS1, GRIA1, ACE2, PDGFRB, CHEK1, PDE1C, KIF11, MMP9, CILK1, PAK4, PRKDC, CA9, VEGFA, HIPK4, PTGES, NMBR, PRKCE, RPS6KA1, DAO, EPHB1, ROCK1, HCK, PNP, SSTR1, PPARD, MALT1, HSD11B1, FGF2, GCK, ALDH2, CTRC, OPRK1, GAPDH, KCNN1, CES2, NTRK1, HDAC11, PRF1, REN, NR1H3, TACR1, DNPH1, MKNK1, DYRK1A, NOX4, TNF, CCNA1, MME, PTPN2, HPRT1, PRMT6, KDM4D, AKR1B1, ADAMTS5, CYP2A6, AHCY, TRPV3, POLB, G6PD, EHMT1, PRKAA2, EPHA3, CCKAR, PCSK7, CA2, PRKAG1, PLEC, CA12, MC3R, ESR1, KCNN3, FYN, HSP90B1, EBP, XDH, ACVRL1, DNPEP, CTSF, HTR2B, CA4, ADAMTS4, ENPP1, ADRA1A, ATP1A1, CASP2, SORD, MET, PPP2R5A, MAPK8, CASP3, MMP3, CDK9, SLC6A4, LYPLA1, CCNB1, LIPE, BRAF, CPT1B, KDR, HLCS, CA13, MAP3K7, DRD4, RPS6KA3, KLKB1, ADRA2A, NR3C2, FUCA2, GRM4, KCNH2, KEAP1, BACE2, LDHA, EDNRB, PRMT5, ILK, ASAH1, UPP1, CD38, PTGER1, EZR, PTGS2, ITGB1, CLK3, DUSP3, PLK2, TYMP, CYP3A4, GABRA2, ST6GAL1, ACP1, SIRT2, GRIA2, VAV1, ESRRB, CASP7, NISCH, PTK2B, CARM1, SLC18A3, TYK2, MIF, PLAT, ADRB2, TTK, TNKS, PGF, GSTA1, SERPINE1, HRAS, GANC, SNCA, RGS4, SSTR5, PTGIR, HTR1F, SLC5A4, HDAC6, ADAM17, AKT3, SYK, CYP2D6, AMY1A, HSP90AB1, PIK3CB, LGMN, EPHX1, ABCC8, GRB2, CASP8, KCNMA1, RBP4, STK39, SLC6A2, MC1R, CAPN1, ABCC1, TOP1, HMOX1, CDC7, PTPRS, NEU4, CA5A, BDKRB2, KDM5A, CTSD, HPSE, PSEN2, HTR2A, ACE, AHR, SLC5A1, CHRNA4, DNMT1, VCP, FDFT1, GAA, GSTM1, FUCA1, EPHB3, FGFR2, DPP4, RAF1, HTR4, GSTP1, ERBB2, SLCO1B1, CNR2, EP300, GSTA2, EPHA1, PYGL, SLC1A1, CA3, CTSB, RNASE1, ERBB4, STAT3, DYRK1B, PDE11A, PDE8B, ERAP2, KCNJ5, HTR2C, MMP14, GHSR, CSNK1G1, MAP3K14, PLA2G5, ALOX15, PGK1, FKBP1A, ITGB3, CCNC, SLC18A2, HLA-A, TYR, CTSS, CALM1, MTAP, MERTK, IL2, PSEN1, MAP3K6, EZH2, YARS1, GLI1, PIK3R1, PCNA, CASP6, LGALS7, ADRA1D, PTGER4, APH1B, PTPN1, GCKR, CDK6, ROCK2, ADK, DYRK2, NPY1R, HTT, WEE1, TTR, RARS1, ATP2A1, CLK2, TRPC6, PTGFR, TOP2A, CXCR2, NNMT, NTSR1, QPCT, KLK2, KCNK9, FGFR3, SLC1A2, NFKBIA, MUSK, CTRB1, FLT1, MELK, MGMT, ROS1, EGFR, AMPD3, CSNK2A1, CDK5R1, KISS1R, CA1, CLK1, PTGDR, IMPDH2, YWHAG, BACE1, HCAR2, CCR3, KIT, P2RY11, THRB, MMP10, CTSC, SOAT2, CCKBR, ADCY10, LTA4H, OGA, NPY5R, HRH3, MMP7, NPC1L1, SLC5A2, DHODH, FASN, PNMT, ST3GAL1, GANAB, BRD3, CA6, PTGDR2, EPHB4, ADRB3, GABRA5, PIK3CD, PDGFRA, OPRL1, GRM2, TAAR1, PLA2G4A, PTGER2, OXER1, VDR, SLC29A1, BHMT, DNM1, SLC37A4, PTPRF, CCR1, HTR3A, HSD17B1, CTSL, MCL1, PFKFB3, TRPV4, TAOK2, TP53, MPEG1, ICAM1, CHRM5, MAK, PPOX, XIAP, CLK4, NOS2, ADA, ABCB1, CSK, AKR1A1, PAK1, CA5B, FHIT, TBXA2R, GSTO1, AGTR1, GSK3B, PDE4D, BCL2, RARB, LYPLA2, EIF4H, SLC28A2, CDA, CSNK1A1, ARG1, HDAC3, PDE3A, IMPDH1, PIM3, HTR1A, IRAK1, TNKS2, OXSR1, EHMT2, GABRB3, EPHA4, BCHE, IRAK4, LIMK2, CFTR, MMP13, CTSK, IGFBP5, PDE1B, PTGIS, CDK1, GPR119, CXCR3, KDM4C, CCNT1, GBA2, CFD, MAPK10, TK1, RXRA, HTR6, EPHB6, RET, TNNI3K, GSTK1, CDK4, MAOA, AKR1B10, PPARG, CA7, EPHB2, GCGR, AKT1, TTL, FGF1, RORC, ASF1A, SRM, NOS3, TLR8, CTSH, LNPEP, F2RL1, ELANE, NCSTN, SLC22A6, MAN2A1, GBA1, MAP3K13, CHEK2, HTR7, APP, SLC28A3, TRPM8, MAPK3, SUV39H1, HSD17B2, CDK8, PRKCD, SCN10A, PPIA, GABRG2, MMP12, NOX1, SCN9A, ADAM9, CRHR1, TNNT2, LIMK1, SPSB2, ADORA3, GLO1, NAMPT, HNF4A, PTGER3, GRK6, INSR, IGF1R, GPR55, LGALS3, RORA, FABP4, CDKL3, TAS2R31, CCNE1, BRD4, CYSLTR1, CHRM4, FAP, PIK3CG, SETD7, NMUR2, SELP, AURKB, HDAC10, SCN5A, CPA1, IGFBP3, MMP1, ALOX12, PARG, JAK2, CREBBP, CDK5, EPHA5, TEK, FNTA, CYP11B1, EGLN1, ESRRG, ALPL, TBXAS1, HIF1A, MTOR, EDNRA, HCRTR1, CTSG, PIK3C2G, HK2, PLA2G10, TUBB1, NR1H2, CYP1B1, PDE6A, SOAT1, EPHX2, MAN2B1, ENPEP, MAPK9, TERT, CDKL5, LGALS8, NADK, SRC, CTNNB1, PSENEN, PLA2G2A, BRS3, SRD5A1, PDE5A, CYP26A1, PPP1CC, P2RX3, GRK1, OPRD1, MAOB, MDM2, SSTR4, CHRM2, AR, CDC25B, APH1A, TSPO, TYMS, CTSV, KCNJ3, GABRA1, FUT5, ITGB2, MAPK14, ITGA2B, CNR1, PTGS1, CDC25A, CHRM3, EIF2AK2, ITGAL, TGFBR1, HDAC8, S1PR3, FBP1, OPRM1, ERN1, MTNR1A, MGAM, NAAA, ADORA2B, CES1, BCL2L1, ITGB7, MTNR1B, SIGMAR1, KMT2A, CYP11B2, SSTR2, SLC6A3, DTYMK, DRD1, ACHE, HSPA1A, C5AR1, HK1, LSS, P2RY1, LIPG, CCNE2, TLR9, P2RY6, HSPA5, PRKCG, GRM5, GYS1, PTPN11, USP10, HSD17B3, RARA, CTSA, MAPKAPK2, FNTB, FAAH, OGT, GDA, PPARA, PTP4A3, MYLK, RPS6KB1, LDHB, DOT1L, PLA2G2C, KARS1, TRPA1, SLC8A1, ABCC9, DRD2, TACR3, PDPK1, CDC42, CHIA, KDM4E, ABCG2, IARS1, GPR139, PRMT1, PLAU, TRPC3, ADRA2C, NOTUM, CETP, PRCP, DUSP26, GSK3A, CPT1A, AURKA, GLB1, PGGT1B, EPHA2, PDE9A, EPHA7, TAB1, AVPR2, DDR2, SRD5A2, CCNB2, ITGAV, TDO2, P2RY12, ESRRA, KCNA3, KCNJ6, PYGM, HCRTR2, CD81, PPP2CA, ALOX5, HDAC2, PRKAB1, F10, PIM1, HSPA8, MCHR1, BDKRB1, SHBG, PRKCA, GLA, PARP1, MAP2K1, JUN, CHRNB3, SERPINA6, ALOX5AP, EEF2K, KCNJ1, GRIN1, PLA2G1B, HSD17B14, KLK1, NOS1, CCR2, GLP1R, OTC, CMA1, KCNK3, IKBKB, KDM5B, JAK1, PRPF4, LRRK2, SLC22A12, PRKG1, PARP2, ACACB, ABL1, PDE4C, HTR1D, GGH, PLK1, PDE2A, CHRNA6, PABPC1, FGFR1, NR1H4, ACACA, ITGA4, DNMT3B, NEK1, CHRNA3, BRD2, CCNB3, SELL, OXTR, ZAP70
Column: Table3.xlsx-Removal_of_repeatability_mix2-mix2_drug_target

Genes (196): HNRNPU, MAPKAPK2, PIK3C2B, IL6R, RAD54L, IKBKE, OR14I1, LGALS8, MYCL, CTPS1, CR1, PIK3CD, SLC2A1, TNFRSF14, RFX5, GTF3C2, FLVCR1, NRAS, CFHR1, RC3H1, MYSM1, MTOR, IVNS1ABP, EIF2AK2, ACKR1, SLAMF7, FLG, WARS2, HIVEP3, TNFRSF4, RPL22, SMC6, VPS72, RAB4A, GALE, HAX1, CD247, KLHL27, EBNA1BP2, ATF6, PRDM2, PTPRC, SORT1, CMPK2, ACTN2, TARDBP, KDM1A, HADHB, YOD1, TTC7A, IGSF8, FBXO6, NCF2, MOV10, DDX20, TENT5C, IFI44L, KHDRBS1, MT-ND1, KIAA0319L, ACTR2, PTGER3, RNASEL, CD244, SLC16A1, APOA2, CFHR5, AGMAT, TLR5, IL19, SETDB1, RNF115, ACADM, TRIM63, UQCRH, LMNA, CHI3L1, JUN, SIKE1, RBM15, SLAMF6, DUSP10, SPEN, VRK2, HDAC1, TOE1, POLR3C, CD55, PTPN22, FGR, SLAMF1, SYTL1, LY9, GDAP2, CD46, CR2, XPO1, TNNT2, ACBD3, BCL10, RORC, FCGR2A, C1QA, ZNF683, CFHR3, SKI, WASF2, IL10, PRR4, FCGR3A, SDC1, TPM3, GPATCH3, FCGR1A, SLC5A6, LYST, ADAR, EVI5, F11R, BATF3, DDX1, F5, SDC3, FBXO2, ALK, ADI1, FCRL4, EPHA2, MTHFR, MEIS1, SDHB, RUMY1, CPT2, UROD, LRPPRC, MYCN, FOXN2, WDPCP, EIF2B3, REL, GFI1, EML4, ABL2, RNASEH1, SPAST, RSAD2, MPL, ATF3, TRAPPC3, PTGS2, CD48, ZC3H12A, GBA1, ISG15, CCT4, CD1C, FCRLA, NLRC4, FCRL6, IFI44, IRF2BP2, SDHC, RPE65, IFNLR1, NR5A2, PHF13, FASLG, FCN3, LTAP1, NLRP3, NBAS, TNFRSF9, FCMR, TNFSF4, XPR1, AKT3, MXRA8, LAMTOR5, CFL1, AUH, TARBP1, NECTIN4, CFH, TRAF5, AIM2, AMPD1, DNMT3A, LCK, KIF1B, TRIM54, IFI6, ZMPSTE24, PLA2G2A, FCGR2B, SELENON, PNPT1
Column: Table4.xlsx-Sheet1-OMIM

Genes (983): TPP1, GSTM1, IL21R, DEFB1, RMI2, TNFRSF17, TG, RAG1, PIK3CA, NPSR1, HLA-DMA, DAPK1, PTGDR2, BRCA2, COL2A1, BMX, SLC34A2, GK, LRRC8A, CHMP2B, FOXO3, TAC1, LEP, IGK, CYSLTR1, GRP, NOS3, NQO1, IL9, HPRT1, GGT1, HLA-B, CXCR5, FLT3, TLR9, POLR2L, ABL1, CYP1B1, NFE2L2, ORC1, FEN1, CD1D, C4A, H2AC11, FGFR1, SHH, F2, EP300, TOMM40, GATA3, CD4, ACTB, MGST3, GZMA, BAX, CCHCR1, PLEKHO1, KLRD1, ADPRH, CYP1A1, PRKAR1A, GNS, SLAMF6, BRCA1, PLCG1, FCRL6, CD1A, RSPH4A, PLCG2, AP2B1, ZNFX1, BAG6, CDC25A, GLI2, LGR5, IRF4, STX11, DNAH8, TNFRSF13C, LTA, LILRB1, CSF3, ACE2, POP1, ISG20, NME4, TLR7, JUN, AHSG, ATF2, PLK1, AVP, CCL26, NOTCH1, ITGAM, DNMT3B, KCNH2, PECAM1, TTF2, STXBP2, PCNA, RAC2, DHODH, CYP2R1, CCL5, CIRBP, IL7R, ITPKB, IL1RN, CD80, ALDOA, H2AC15, TSLP, NPHP3, MARK3, JMJD6, MAPK1, IDUA, H2AC20, SYNJ1, PRKDC, RAG2, FCGR2A, ADRB2, CBX5, CHCHD3, SERPINA7, ALOX15, IKBKG, CYP2A6, MCL1, GLB1, DNAAF2, CCL17, NOMO3, SOD1, RAD50, CALCOCO2, H2AC17, NOS2, PTGS1, CXCL8, CCL11, ITGAL, ARL2BP, NOMO1, NDRG1, CYCS, ATRIP, CCL2, IDS, CD81, MYLK, HLA-A, RASSF1, GC, MUC2, GYPA, RNF128, LEPR, TINCR, GATA2, SLC20A1, OTC, AIRE, TNFSF13, TNFRSF8, HP, CD69, RSRP1, AP2A2, KLRK1, IL33R, PPP4C, XRCC4, SCNN1A, TBX6, GPT, TGM2, VEGFC, NLRP3, FXN, NDUFA10, PTGER1, BRAF, CNR1, H2AC18, TFF3, AHR, SLC46A3, RPGR, CFH, LCP1, IL16, METAP2, ICOS, ISG15, TCF3, PPP2R5E, DDIT4, DNMT3A, CARD11, CD36, FGF10, THY1, PDE4A, WRN, CCL3, MALT1, CCL20, ZYG11B, STX5, IL12A, PRKAR1B, ITGAX, CD28, GALNT3, PTGDR, BMP2, BAK1, XRCC1, CD70, SARM1, IKBKB, MSMB, SETDB1, DNM3, NPTX1, CCDC40, TNFRSF9, TNFSF13B, SOCS3, GABPA, ZCCHC3, WT1, DEDD2, RNASE3, DNASE1, PGK2, IMMT, PRDM1, TXK, CTSB, HYAL1, PPP1R15A, PRKCD, U2AF1, ATM, UMOD, RAD51C, SIGLEC5, MAP2K4, MB, PABPC4, RSPH9, TYK2, IL12B, SNAP47, RFX5, CFI, CEBPB, KRT19, GNPTAB, MUC4, KCNQ1, ANXA5, XRCC6, DNAAF5, LDB3, ARL4D, CSF1, LYN, CCR6, CARMIL2, SIRT3, DEFA1, TLR2, PML, FLNA, CD163, JAK3, IL21, LRP2, GSN, HBB, FCHO1, LMO2, PTPRC, TPI1, NPM1, BRF1, SYNJ2BP, NAGLU, DNAH5, SUV39H1, MAPK14, CXCL9, KNG1, MIF4GD, S100A8, TIMP3, TGFB1, ABHD17A, TRAF6, AR, LIF, ZAP70, SLC5A1, IL27RA, POLR2B, SPINT2, IFIH1, OPRK1, PPIA, COL4A4, IL4, DCLRE1C, RNASE2, PROM1, IKZF1, BZW2, SYK, DDX50, TFDP2, BPIFB6, SYNE2, ALB, CD86, HSPG2, GLI1, BMP6, HLA-DQA1, DCTN2, PI3, HSFX1, TOR1A, PMS2, OMP, IGBP1, ARCN1, STAT5B, SERPINA6, TMPRSS11D, LBP, PSMA2, OCIAD2, BCL11B, SMARCA4, HRH1, BDNF, TERF1, MS4A1, PIK3R1, DOP1A, SP1, AKT1, HBEGF, CYP2C19, IL10, LCN2, ABCA3, STAT1, NFKB1, CXCL10, TGFB2, YWHAE, H3-7, LCN1, DNAI2, ANPEP, LIG1, PFDN5, TKT, CORO1A, BOLL, PHYH, CXCR1, PTGS2, ICAM1, LACTB, VAMP7, MAPK8, APP, PIH1D1, EHMT2, TSPAN4, TRIM21, CD3D, RPA2, NOD2, NT5C1B, FAS, MCOLN1, H2AX, MMP3, ANK2, VCP, ITGA4, C11orf65, MYH7, DDX1, ATF6, SDHB, IL3, IL13, BMP4, BCR, B2M, ZBTB24, RFX1, HLA-DRB5, MMP1, FCER2, CCR3, MUC5B, CAT, HSPA4, WDR48, SPI1, CD40, ADA2, SCGB1A1, DPP4, IL6, TUBG1, ZNF410, CD34, PRKCA, BACH2, ORMDL3, FPR1, MKRN3, SNAPIN, IFNAR2-IL10RB, IL10RB, CTSD, ITGB2, XRCC5, MRPL28, REN, SAA4, CD1E, TPO, CASP3, COPB2, SFTPC, ZBTB25, CD3G, DNAH11, NAE1, IFNA2, RPLP2, GSR, TCL1A, MUC7, KLF6, M6PR, OPA1, STK4, ST3GAL4, CALCA, STAT6, VWF, IREB2, PSMC4, CCL4, FOXP3, ACE, NPY, HGS, IL2, COPA, XIAP, ENO2, NKX2-1, VKORC1, TNFSF12, PMPCB, NCAM1, ARSA, ACSL4, TNFRSF10B, DGKE, ITK, TAFAZZIN, H2AC21, TMPRSS15, EGF, MYC, RFXANK, IL4R, RBBP8, ZCRB1, LTA4H, PPIH, MMP13, HSP90AB1, ATP4A, NPHS2, EFS, SH3BP5, RYBP, PKD1, MARCHF8, FAHD1, MUC3A, MBL2, VEGFA, IL10RA, MAOB, COL4A5, BLM, MNAT1, TAP2, CD151, UBE2N, CCR7, BTK, CDIPT, ADISSP, KITLG, PRTN3, CRAT, FCGR3B, FLG, LAMA5, MUC1, TLL1, TUG1, CXCR4, ITCH, DHPS, BYSL, STK11, E2F1, PTCH1, PRKG1, TMPRSS9, CD19, RCAN3, IFNG, JAK1, IGLL1, UHRF1, H2AC14, ALOX5, ATP5F1D, POU5F1, ZBTB38, DEFA5, PAX2, IL2RA, IL33, CTCF, PDIA3, ODC1, AGER, CFHR5, MME, ATG5, SFTPA1, KLRG1, PALB2, ASZ1, CSMD1, FKBP1A, CD14, PSMB9, AIM2, ICOSLG, AGRN, HLA-DQB1, HYOU1, SSB, SPAG1, IRF2BP2, TRPM7, FGF23, POLD1, ARMC9, CXCL1, PDGFRA, ACTC1, LRBA, GZMK, RPN2, FCGR3A, ADAM33, ADA, COQ2, XPA, PGM3, IL2RB, WAS, HESX1, SERPING1, C4B, MSH3, PPT1, GALE, SLC11A1, SERPINA3, TNF, SCNN1G, PPIB, ELN, TFAP2A, RPA1, RAD51, ETS1, CD1B, MACROH2A2, TMEM70, CFTR, XDH, PITRM1, CRYAA, MTHFD1, TGFB3, CDKN1B, IL18R1, IL15, STAT5A, SOX2, NOS1, EXO1, H2AC12, IGF2R, MTHFSD, ERCC6, SETX, PSMB8, HSP90AA1, MAN1B1, DOCK8, SRC, TUSC3, LMNA, ICAM2, DNAI1, BCL10, CD247, TLR4, COL4A1, TP53, CXCR3, ANXA2, EZR, CTSG, IL17A, CDCA7L, MKI67, UNC13D, SFTPB, SH2D3C, CCL24, TTN, SFTPD, DNMT1, STAT3, CSN1S1, SLC34A3, GATA4, LIG4, PLEK, IL5, PIK3CD, KPNA2, TNFRSF1A, NPPB, SLC20A2, TLR3, SMC1A, SEC23B, SMARCA5, ARSB, MPO, TAPBP, PMP2, NMB, MEFV, CWC15, PRG2, ISLR, PODXL, ERN1, INF2, TRPV1, SGSH, FANCI, GALNS, GAPDH, CUBN, GM2A, IL17RA, NCOA5, ADAM17, CDK1, MYO5B, F2R, FHL2, CHD7, IFT81, EIF3F, HPGDS, SH2D1A, IRF1, MGP, AFP, NPHS1, SIRT1, PIK3CG, DNA2, BAP1, CLDN1, LTF, BPI, PNP, CD79B, ITGAV, POSTN, MAGT1, MAF, CHID1, MKRN2, PTEN, CCR4, CD44, PIM1, S100A12, COL4A3, P2RX7, CDKN2A, CAMK2D, SMPD1, AHCY, LCP2, TNNT2, ACAT1, ATRX, BLNK, MDM2, PLA2G6, CD5, SELE, TXN, MYH9, CR2, TEC, ITGB3, RPS20, PRKACA, EPCAM, MANBA, NHEJ1, TBCB, CR1, TOPBP1, TNFRSF13B, GAS6, EIF2S1, GSTP1, CD40LG, RAD17, AREG, HOXD13, STT3B, VIP, SLC17A5, LIG3, MARCKS, MAPK3, AICDA, CACNA2D1, FAH, NEU1, COL20A1, CD27, TIMM50, HSPB1, MGMT, H2AC1, PTGES3, DUSP1, ATR, CCR8, IL18, COQ8B, KRT14, HELLS, MUC5AC, RIPK1, NFKB2, C5AR1, HFE, CHEK1, HMOX1, SGK1, CP, CCL7, SLC39A7, AKAP9, FURIN, FYN, C1orf162, CTLA4, HOXC6, DNMT3L, CD3E, SMOC1, EXTL3, IVL, TIMP1, KRT18, GZMB, TTR, ICAM3, MMP8, PDGFRB, GUSB, HRH2, FGF2, CYP3A4, F2RL1, ALMS1, DENND2B, SELL, CACNA1A, OCRL, CDKN1A, CD79A, SOD2, LCK, CXCR2, CSF2, FANCD2, PDHA1, RO60, FN1, BMP7, TPSAB1, FZD8, KLK1, EIF2AK2, MRE11, SUZ12, GLA, FUT3, PRB2, HSFX2, N4BP2L2, RFXAP, SERPINB4, STIM1, WDR5, CDC25C, CCN2, B3GAT1, SMARCA2, PGR, CD38, CRP, LAS1L, IL2RG, TBX21, DKC1, BET1L, SAA1, METAP1, CACNA1D, GSTT1, FCRL4, SCNN1B, PNKP, PNPLA2, CDK2, APOE, ENO1, CACNA1S, CTPS1, BLZF1, FANCL, IL1A, TACR1, NOG, SERPINA1, MECP2, TPSB2, CFP, CHEK2, HLA-E, MAOA, HDAC1, TAP1, TTC7A, PSMA7, S100A9, LAT, APOL1, DEFB4A, NID1, LALBA, CYBB, APTX, CRLS1, ACTN4, EGFR, EDN1, SLPI, HDAC2, LAMA3, DNASE1L1, TF, FOXN1, NBN, CDHR3, BTF3, VCAM1, OPRM1, HGSNAT, CREB1, IFNA1, CCL22, KLRC1, SPTAN1, COL4A2, IL1B, TOP2A, MDC1, IL26, EFTUD2, SERPINE1, EIF4B, ELANE, MMP9, CD8A, H2AC13, PGF, EPHX1, CACNB2, INS, SERPINB1, TOP3A, MBTPS1, CAMLG, IFNB1, THBD, OPA3, RPS17, BCL2, AGK, CD2AP, PARP1, HAVCR1, C3, SLC34A1, TP53BP1, DCAF8, RMI1, H2AC16, CYP2E1, PPIG, MARK2, CYP2D6, CCR5, OGA, ATP12A, EPX, G6PD, PSAP, AK2, CXCL12, CIITA, FLT3LG, SERAC1, DDAH2, TMPO, CHRNA7, MMP12, NR3C1, LMX1B, IL7, VIPR1
Column: Table4.xlsx-Sheet1-GeneCards

Paper: PMC12367666 (part 2 of 3)
